Paper: PMC11876336
Gene lists read by software from the paper's tables and supplementary files (Rummagene). Names were converted to human gene symbols, whatever the organism studied; row order is not kept.

Column: 41419_2025_7457_MOESM1_ESM.docx-0-Gene_name
Genes (15): ENO1, PGK1, GAPDH, LDHA, ENO2, ONECUT3, ALDOA, SLC2A1, PKM, PGAM1, HDAC6, GPI, HK2, HIF1A, PFKL
